Gene lists read by software from the paper's tables and supplementary files (Rummagene). Names were converted to human gene symbols, whatever the organism studied; row order is not kept.

Genes (170): PGM3 SPDYA MORC4 INPP5B ANXA4 CAMSAP1 THAP12 DPF3 KBTBD11 PPP2R2B HNRNPC UBXN7 SEMA7A BEND7 SYNE2 MINK1 GTF2IRD1 PLEKHF2 SLC25A29 PPM1H ACIN1 ZNF558 SIRPA ARID3B PPP3CC DNAH9 KLHL34 RBBP6 MARCHF7 CDCA3 PRPH2 LIPG GDF10 USP10 BICDL1 MIS12 ITGA4 KCTD7 GGA2 STX2 NFASC FAM120AOS DEK WHRN PHF21B NSL1 RNF144A PCID2 OTUB2 VPS37C RBP3 PTPRU BMI1 SMAD2 LYPLA1 PCDH15 GPBP1L1 ZNF250 RAB28 CDK20 USH2A ACTN1 RABL2B ALS2 C2CD3 EMSY DNAH7 ZC3H14 ABCC2 SCAPER ZFP64 AKT2 PRKD3 PDZD2 PODXL AMMECR1 FZD3 CBFA2T2 DLST ZNF639 BBS5 CCDC62 YOD1 MAP3K1 FAM227A ZBTB12 RASSF2 CACNA2D4 GSE1 CFAP44 AOC2 BMAL1 ADAM19 MRPL50 UBA3 DPY19L1 VEZF1 TRAK1 ADGRV1 IQGAP2 CDK8 CAMK1D AURKA ANKRD33B RIC3 TDP1 CNOT4 DIP2A ZNF410 IFNGR1 MERTK ACSL1 NANP PPARD HNRNPF ZNF616 BBIP1 LRRC57 ATXN2L DPF2 STARD9 PTPDC1 FBXL20 PDE4DIP IMPG1 WLS NIPBL FXR1 USP28 DYNLT2 ZNF274 NIPAL1 NEDD4 PLS1 EHMT1 PLEKHA8 GVQW3 BBS9 NCAPD2 EZH1 KSR1 NEUROD1 RALGPS2 TMEM108 CALCOCO2 ZNF143 YTHDC1 NELL2 CASZ1 CDKN2B U2AF2 PAQR4 LRIT2 TP53BP2 ZC3H18 IMPG2 TNFAIP3 NSD2 HNRNPH3 DIAPH1 ZBTB34 SHROOM2 DISC1 ITSN2 DNA2 PANK4 MAK AASDH ZBTB37 CCNA2
Column: 18_2026_6259_MOESM1_ESM.xlsx-REIR-1-Table_S13_List_of_Top_1_genes_positively_co-expressed_with_REIR-lncRNAs

Genes (166): IQGAP2 TMEM108 CAMK1D WDTC1 CASZ1 RASSF2 HEG1 TRAK1 BBS4 LYPLA1 DNAH7 MEIS2 MPP4 ACSL1 PPM1H LRRC57 CYP27B1 GORASP2 DYNLT2 DNMBP RBP3 CTBP2 KCTD7 EPB41 HS3ST3B1 CBY3 ORC3 ZNF274 ZPBP COPG2 KBTBD11 PSIP1 HNRNPF FRMD4B USH2A GORASP1 PTH2R MAK ARHGAP42 PLS1 CBFA2T2 CCDC146 RBM5 SEMA7A ITGA4 PDZD2 TIGD4 SUSD6 AMPH FAM120AOS FHOD3 MBTPS1 AKAP9 ZBTB12 TMEM237 RSBN1L FAM227A GALNT2 BEND7 PRPH2 IMPG1 PODXL EEF1A1 RNF150 ARID3B CAMSAP1 CC2D2A PTPN13 CCNA2 CHRM4 KDM5B ADGRV1 MEIS1 ACTN1 SHROOM2 BBS9 DFFB FRYL BBIP1 TAOK3 PAQR4 SLC25A25 NSF GRK7 SSX2IP ADAMTS3 MIS12 HCN1 ANKRD33B LZTS3 TULP4 ZNF558 IMPG2 WHRN AFF2 ANXA4 PPEF2 SERF1B AHCYL1 ME2 CCDC181 PCF11 PTER DIAPH1 OTX2 MAP2 CEP112 AMMECR1 KCNB1 TOP2B CALCOCO2 EML1 YBX1 MARCHF1 PAIP1 THSD7B PTPRU GPR152 SCAPER RBBP6 SLC6A6 USP10 OR6B3 ABCC2 LRIT2 XYLT1 TPD52 SLC24A1 FBXL20 CACNA2D4 STXBP1 GUCY2F TP53BP2 WDR20 EYS PBX3 PABIR3 CDKL5 IKBKB SUPT7L ADIPOR1 SYNE2 PASK LOC122455340 PDE6A BBS5 HNRNPC PLEKHF2 LRRC39 PCDH15 RALGPS2 LAPTM4B TLCD5 RS1 EPB41L2 RAB28 ADAM19 IQCK CFAP99 DNAH9 ARL6IP1 LRRC37A2 RIC3 CDK8 ARHGAP26 EPS8
Column: 18_2026_6259_MOESM1_ESM.xlsx-REIR-2-Symbol

Genes (152): SUSD6 YTHDC1 DYNLT2 ZNF516 PACSIN2 TOP2B GDF10 HAT1 PHF10 HNRNPUL1 THAP12 ZNF738 RRM1 CAMK1D KCNB2 CCNL1 PTBP3 TMEM165 MOAP1 H3-3A TRAM2 CHFR BMAL1 BMP8A KDM5B RBBP6 B4GALT1 TFDP1 HMGB2 PDZD2 MOB1B HNRNPF TNRC6B KLHL29 LRCH1 LBH GET4 CHRM4 TRAK1 HNRNPK CHD2 BEND7 RASSF2 PRPF8 SEMA7A SWT1 DRC5 CS PAIP1 IDH1 NIPBL ANKRD18A CCDC86 ANKRD27 STX2 USP10 DEK PDE6A AHCYL1 CBFA2T2 CCDC6 TULP4 AURKA FAM222A RAD21L1 ZNF367 HADHB YY1AP1 HNRNPH2 STX3 ABHD17C DIP2A RAF1 FAM194C CEP95 LYPLA1 TSACC WHAMM ANKRD13C PLEKHB2 EEF1A1 CNOT4 SAMD4A DIAPH1 DNAH9 FXYD2 HPS4 CASZ1 STPG3 LDLRAD4 PDE8A MBTPS1 PABPC4 SERPINE3 FAM227B MERTK BICDL1 NAA25 TNFAIP1 PODXL NDUFV2 GOLGA1 NSF PASK LSM12 PPP2R2B KBTBD11 CNOT9 SMIM10L2A ELMO2 BBS4 PGAM1 C12orf60 RAP1B NCEH1 KLHL34 CSTF1 LIN28B TCF3 BBIP1 PPM1H PKDCC SDHC LIPG DESI2 LSM14A ZFP14 XRCC5 DBF4 KLHL36 KRAS ANKRD33B CLPX EML1 XYLT1 CCDC85C SLC25A25 ZBTB37 PSMC6 CDK8 NRG4 HSF2 KDM2B TP53INP1 CALCOCO2 METTL14 NBPF10 SETD3 STK3 BBS9 PPP2R5C MXRA7
Column: 18_2026_6259_MOESM1_ESM.xlsx-REIR-3-Symbol

Genes (133): NIM1K PEX11A GSE1 CLPX HDAC3 C17orf58 WDR45B TMEM116 DPCD VDAC2 ZNF160 HSF2 PPP1R3E ATP6V1E2 KBTBD11 RNF122 HADHB PFKP PXN FXYD2 SLC35E1 FBL RNF24 ENO2 LAMC2 GLB1L2 CCDC110 STK35 DAAM1 ZCCHC2 PFKFB4 TOP2B VDAC1 POFUT4 PLEKHB1 PPFIA4 SNX25 NOCT RRAGD RAB33A KDM3A ANKRD33B PPP1R3B HK1 SFMBT2 WDR54 DYRK2 MXI1 LRIT2 NOL3 NGLY1 YEATS2 HMGCL ARLN FAM162A PRCD CCDC184 GPI LDLRAD4 USP37 GRPEL1 EGLN1 ZNF395 AK2 ASCC1 MRPL17 FOXO3 ZNF516 SERTAD2 RNF113A RDH8 STC2 ANAPC16 BHLHE41 GGA2 KLHL34 MIMS1 JMJD6 ARMC9 NCAPD2 BZW2 HDHD5 CHRNA5 GRB10 SAP30 CRX RIMKLA THAP8 OXSM CCNG2 RNMT DPF3 SLC7A5 ANKRD33 HK2 PKM INAFM2 HILPDA ABCC1 LRP2BP SPTBN1 DYNC2I1 VLDLR MYCT1 ARK2C PGAM1 PGAM4 RAB17 ZSWIM5 MLYCD PDK1 FAM167A ALKBH5 JAM3 SMAP2 CHRNA3 ZBTB25 NASP DDX50 PGK1 BNIP3 CFAP96 XPNPEP1 ZNF470 PRDX4 ERO1A RNF227 TLCD3A EIF4H DARS1 LDHA H4C16 TMEM107
Column: 18_2026_6259_MOESM1_ESM.xlsx-REIR-4-Symbol

Genes (183): PCARE IMPG1 CABLES1 CNGB3 TTC39C MCUR1 IKBKB TPM1 PCNA ORMDL1 MLF1 KMT5B KCNV2 NPHP1 CFAP221 CEP78 CPT1A GNB1 USH2A GPR160 TMEM108 ICMT TP53BP2 GORASP1 DFFB RS1 MREG PTH2R CRB2 BBOF1 RMC1 MAPDA MFGE8 ZDHHC5 PRPH2 AIPL1 DNMBP CASQ1 TDRD7 PLAGL2 MTFR1 EVL SEMA3A ABCC2 FRMD4B LAPTM4B ANKRD42 PAQR4 TLCD5 CABP4 CPLX4 ABHD17B ZNF875 BBS12 LZTS1 RASGRF2 ABCG4 AFF2 PIH1D2 LBHD1 TAOK3 GBF1 TTLL5 PARD6B GUCA1B GUCA1A DRC2 CFAP263 MYO3B WLS SV2B TMEM237 LZTS3 LGALSL LMOD1 IQGAP2 CDH12 SLC24A1 MPP4 CNGA1 AKAP1 HS3ST3B1 EXOC6 DUSP10 ADD1 ESRRB CNGA3 DCPS UNC119 PPIP5K1 ATP1B2 POLR3B CSKMT RHO SLC17A7 FSD1L UBE2Q2 ADAMTS3 VIPR1 CLSPN PARP1 SMARCD1 CFAP65 PDE6C NT5E CC2D2A TEX261 LRRC39 INSM2 DNAL1 KCNJ14 GLMN WDR31 ELOVL4 WDTC1 TOMM40L RPGRIP1 DDB1 SLC44A1 ZNF44 ZNF30 TMEM138 STK33 RDH12 SH2D4A PDC DDC PPEF2 HEG1 AGPAT3 PPIL6 SVOPL RP1 ANO2 BBS9 ADIPOR1 CLUL1 CDHR1 ATP1A4 GRTP1 SAMD7 ZNF491 DHX16 C4orf46 UNC13B TFCP2 ASB8 TFPI2 CCDC60 CCDC87 GRK7 CFAP20 SGIP1 FABP12 MEIS1 TCTN1 PTPRU PKMYT1 BTD LARGE2 EFCAB11 GRIPAP1 PRL SLC40A1 RBP3 SERF1B PGGT1B SRL MAOA PITPNM1 DHDDS CROT FAIM MIOS MAK KCNB1 SYNE3 PIWIL1 GNAT1 MARCHF1 TMEM254 SEC22B CYB561A3
Column: 18_2026_6259_MOESM1_ESM.xlsx-REIR-5-Symbol

Genes (189): ZDHHC5 TDRD7 HYDIN C4orf46 GBF1 LRRC63 ANKRD42 ZNF491 PGGT1B DHDDS PTH2R ABCG4 IMPG1 DNAL1 PDE4DIP ANKRD53 CPT1A ESRRB RPGRIP1 AGBL5 PRPH2 DUSP10 SLC17A7 SLC24A1 ANO2 WLS PPIP5K1 PRL EFHC1 POLR3B AGPAT3 ASB8 LZTS3 LGALSL PCARE SGIP1 YPEL2 CABLES1 WDTC1 USH2A FSD1L KCTD15 GRTP1 CLUL1 TMEM138 SVOPL NADK GNB1 LMOD1 GNAT1 MARCHF1 TMEM237 IDE SLC44A1 ICMT ZNF875 RHO UNC13B GALNT2 GUCA1A MFGE8 PKMYT1 DPYSL3 CAMSAP1 TP53BP2 CDH12 FABP12 ADD1 CLSPN NR2E3 MAPDA DHX16 SSX2IP PDE6A CASQ1 TLCD5 HEG1 BTD PITPNM1 BBOF1 NT5E VIPR1 PIH1D2 CRB2 RRP1B CEP43 GNG12 CFAP99 CEP78 IQGAP2 TEX261 SV2B CDHR1 CPSF2 DDB1 FAIM SYDE2 FAM161A KCNJ14 MLF1 GRIPAP1 TTC13 TMEM220 ATP1A4 LAPTM4B EXOC6 PPEF2 AKAP1 KCNB1 CABP4 BBS12 TAOK2 PPARGC1B TAOK3 UNC119 FGD3 SLC40A1 WDR31 DNMBP DCX SRL MTFR1 RP1 IKBKB SEC22B ADAMTS3 UBE2Q2 CYB561A3 ANKEF1 TPM1 TTLL5 KCNV2 TTC39C RDH12 PDC RASGRF2 PAIP2B TMEM108 LBHD1 RP1L1 SYNE3 SEMA3A KANSL3 MAK CFAP65 CACNB2 TCTN1 AIPL1 DISC1 SAMD7 VEZF1 NPHP1 CAPN9 ZNF44 MAOA LARGE2 DLG4 TFPI2 MYO3B RS1 EFCAB11 SH2D4A PCBD2 RMC1 PPIL6 AFF2 ADIPOR1 CPLX4 PIK3AP1 PARP1 PHLPP2 DNALI1 CNGA1 PAQR4 DCPS CNKSR2 IRAK1BP1 FRMD4B PIWIL1 ZBTB24 GPR160 ABCC2 ELOVL4 MPP4 PCMTD2 MATN2 PLAGL2 MCUR1 PTPRU
Column: 18_2026_6259_MOESM1_ESM.xlsx-REIR-6-Symbol

Genes (176): TLE4 CNGB3 PUS7L SMAD2 ARHGAP42 LRRC34 DCAF5 HS3ST3B1 SLC24A1 WDR47 MDC1 FYCO1 GON4L BACE1 TECPR2 MCF2L2 SMG6 SLTM DYNC2H1 GRK7 DMD PIK3R4 KDM3B DNMBP TUB PLCXD2 MPP4 KLHL4 PTPN13 KBTBD4 FSBP FHOD3 ITPR2 CFAP99 MYLK ELOVL2 AKAP9 ANGEL1 HYPK SAXO6 XYLT1 SIK2 ARHGEF9 NR2C2 RCBTB1 CRIM1 ITGA4 ZNF687 AQR SATB1 NSD2 POLH TAF4 EPB41L2 UBXN4 ZDHHC2 CTBP2 SNX29 WNT2B CHD7 ARL13B ST6GALNAC2 IMPG2 MEGF9 GRAMD1C HIPK1 FRMD4B THSD7B ZNF805 THOC2 AMN1 EYS CEP85 HCN1 LCA5 DOCK8 WDR20 PLS1 AGO4 CALCOCO2 SPDYE18 YPEL2 USH2A PTCD2 MSH5 ANKEF1 EPS8 PHF12 MAK NBEA SLC4A7 RAB30 AFF2 ARFGEF1 PABIR3 ATP8A1 IMPG1 FGD4 FRYL VPS36 ATP11A ADNP2 CADM2 SYNE2 DLL1 SCAPER MAN2A2 RFFL CCDC14 CIPC RALGPS2 FIMP1 SMC4 MEIS2 ANKS1A GUCY2F CEP104 QTRT2 FBXO22 KIAA1549 CERKL RBP3 TNFAIP3 RSBN1L CAMSAP1 GRK1 PAIP2B ANKRD17 PDE6C CDKL5 IQGAP2 NOL4L IQCK CCSER1 ZNF229 RAD54B NOXRED1 ZSCAN29 NBPF8 HEG1 TULP4 SSX2IP ATP11B TP53BP2 ZNF782 DEK ADAMTS3 FMN1 SNTB2 LHFPL3 RO60 LRCH4 OVCH2 ZPBP TIGD4 PSIP1 ANKRD33B DCAF7 SLC6A6 SUPT16H IGDCC4 SNRNP200 KLHL18 ERMAP CNGA3 VPS37A ZBED3 TNRC6B DCAF12 SHROOM3 PCDH15 SLC12A6 PHLPP2 SUSD6 LIMA1 WWC2
Column: 18_2026_6259_MOESM1_ESM.xlsx-REIR-7-Symbol

Genes (165): WBP2NL PLEKHB1 HTRA1 LRRC27 DNAL4 TMEM53 RAX2 SIRT3 ATF4 SLC39A5 DPH7 PSD CAPZB ECHDC2 ZNF768 POLE4 GDPD5 KRI1 PRCD SGTA SDF4 IK FBXO16 CKB PDAP1 ECHDC1 PGD SPEF1 DDRGK1 MYPOP COPZ1 ABCA4 NTNG2 TMEM11 SLC61A1 MYL6 ZNF385A PIERCE1 ARL3 URGCP KRTCAP3 OCIAD2 ITPKC POLR2G ENDOV DTNBP1 RSPH1 SMIM24 DRD4 TSEN34 RPUSD2 COPS7B NRTN RCVRN UQCRH G6PD PDLIM1 KRABD2 DNTTIP1 MRPS7 MED19 DPP3 TSR2 PLCD4 MGAT1 INO80C GRINA CLMB STARD7 CRX ESD PRCC DIMT1 MRPS23 KIF9 ANAPC15 DSN1 ROM1 C3orf62 FAM89A PPP3R1 ARR3 LRTOMT FXR2 AIFM1 RPN2 GON7 IMPDH1 SMPD2 ACBD7 ZFYVE27 UBXN11 TULP1 TMEM244 PPP1R42 ZNF672 NOX4 NDUFB5 RTBDN DUSP26 MYL4 UBE2G2 ATP5F1A STMP1 PSRC1 RTN4RL1 MIER2 NUDT19 RDH8 MARCHF9 FAM174A SAG RHPN1 CREG1 PRMT1 HIRIP3 CCL26 NME1 DNAJC8 SPINK4 DAP3 FH COG7 VOPP1 RCE1 NRL REEP6 MRPS18B MICAL1 PINX1 SCAMP5 ZNF787 CDK5RAP1 CSTPP1 PPM1B UCKL1 KCNV2 MAP4K1 PEX14 SYP R3HCC1 UBE2QL1 CFAP184 RHOT2 TMEM14B LPCAT1 PPCDC ANP32A PCBP4 RANBP3 SUGCT ELP5 NAIF1 KARS1 PPM1N INSM2 GNGT1 PRR14 KLF16 RALY CCT3 H2AX BAG1 PBDC1 ZMYND10
Column: 18_2026_6259_MOESM1_ESM.xlsx-REIR-8-Symbol

Genes (164): PACS1 KATNA1 INTS10 COPZ1 SRRM3 C1orf159 FUT3 TBC1D24 UBOX5 OCIAD2 SDC4 ALPL H2AX FEV ST7L TARS2 MAPK3 IGSF9 TRAPPC9 VOPP1 PPP1R42 RAX2 MARCHF9 NRL KREMEN2 ACP5 ENDOV MRTFA PRCC WRAP53 SPSB2 ZNF385A CEP89 WBP2NL TSPAN17 TXNDC11 SPAG8 SMIM24 TRPV1 EIF4E1B FBRS VWCE ZNF629 BAG6 ZNF784 KLF16 ESPN MYL5 BAG1 PRCD MGAT1 PRPF6 ABHD14A ATP6V0A1 ECHDC2 UCKL1 ROM1 TMEM134 NUDT19 H2AJ ZNRD2 AP2A2 CRX IFT122 ALKBH7 SIRT3 RPLP0 DPH7 G6PD CACFD1 FAM53B EIF2B4 CCL26 PI4KB KRTCAP3 PPCDC MYL6 ATAD3B CFAP184 REEP6 POLE4 NME1 RETREG3 CCS SMPD2 FGGY SAXO5 RTN4RL1 TMEM14B PSD RHPN1 HPX ADCK1 MICAL1 DCAF11 MED25 E4F1 DSN1 LRRC23 NEURL1 ACTR5 KIF9 SAG LPCAT1 KIF22 TECPR1 RSPH1 RTBDN SPACA9 RPUSD2 DUS1L ARL3 ATP2C2 PTGES2 RHBDL1 ZNF672 RHOT2 NDUFV1 METTL2B RCVRN ATP2A1 AK8 GUCY2D CCDC157 SYP CHID1 COQ4 POLRMT SGTA CKB TULP1 NRTN ZNF787 LRRC27 DNAJC5 IMPDH1 KARS1 ZFYVE27 SPG7 PCSK4 UBXN11 SPEF1 LRTOMT GRINA PCBP4 INAFM1 SFI1 PINX1 DRD4 MFSD11 CCDC57 ANAPC2 PGAP3 R3HCC1 SCAMP5 DTNBP1 CFAP46 SPINK4 VARS1 TKFC ARRDC1 GDPD5 PARP16 ABHD14B
Column: 18_2026_6259_MOESM1_ESM.xlsx-REIR-9-Symbol

Genes (172): ZNF574 PPM1N RAX2 C21orf58 CYTH2 PPIL6 RABEP2 ELOVL1 RNF170 GBA2 EXOC6 SVOP PPCDC SCAP SEPTIN4 LAMP1 MFGE8 BCS1L SPEF1 CYB5R2 DPP3 SLC61A1 MED19 NOX4 GNGT1 PGD TMEM53 CABP4 STARD7 MARCHF9 HIRIP3 SOWAHD LIAT1 NTNG2 GAS2L1 PATZ1 ACP5 KCNV2 FAM53B TMEM132A LGALSL PLPP2 C2CD2L FBXW9 ADCK1 RPA2 SPATA33 IL18 CNPY4 ABCF1 LRTOMT SMPD2 FXR2 ZSWIM1 BDH1 AGPAT3 ENDOV TMEM244 CDK5RAP1 ALPL ARRDC1 THOC5 GDPD5 MGAT1 REEP6 RUFY3 RCVRN NAGK MXD4 FABP12 INSM2 TMEM138 ECHDC1 VOPP1 GIPC3 ELOVL4 SRRT ARL3 THEM4 SLC39A5 C3orf62 RTBDN TTC39C KIAA1614 PXMP4 ZNF785 EFCAB12 SDC3 ANKRD53 LRRC46 L3MBTL2 HNRNPM ZMYND19 AP3B2 CLBA1 OARD1 LYG2 MSI1 CLDN7 PSD KCNC4 GGA1 PSRC1 DHX30 LLGL2 DLG4 OCIAD2 TULP1 PGAP2 MECR AIFM1 STK11IP GLMN UBE2G2 RIPOR1 KRI1 NRBP1 TCOF1 ABCA4 BCO2 GRTP1 CASQ1 CUEDC1 AGT ECHDC2 RDH12 PPOX RHOT2 COQ4 VIPR1 DNAJB12 SYS1 PARP10 RRP8 OAZ2 MPV17L2 BIN1 TMEM201 UCKL1 NAIF1 WDR62 CCT3 MICAL1 CACNA1F IGSF9 MIER2 MUTYH GRINA SMIM24 ZNF578 CNGB1 RCE1 R3HCC1 NXNL1 PLCD4 TARBP2 KIF9 INO80C KCNJ14 RHO ROM1 PLA2G5 CNGA1 SAG RTCB TEX261 KMT5A USP2 ACBD7 CABLES1 FAAP100 LMOD1
Column: 18_2026_6259_MOESM1_ESM.xlsx-REIR-10-Symbol

Genes (173): MECR ECHDC2 CCDC148 PI4KB NTNG2 FUT3 KLHL41 DIMT1 DSN1 LAMP1 ZMYND10 PLEKHB1 RHO ECHDC1 VRK1 NRTN EXOC6 NMUR1 TULP1 OR5P3 CUEDC1 PRKAB1 LMOD1 NSMCE4A RAX2 ALPL STARD7 TMEM138 ZMYND19 REEP6 DPYSL3 PDLIM1 LGALSL FBXO16 R3HCC1 MOK KIF9 ACBD7 CABP4 GDPD5 UCKL1 TMEM266 SPSB2 SPATA17 RTN4RL1 PPP1R42 OCIAD2 KIF22 CEP164 DHRS11 NLRX1 GRINA CFAP77 TCTN2 RIBC1 USP2 ATP2A1 VIPR1 GNAT1 ARL3 DPP3 HNRNPM HAPLN3 ESPN UBXN11 CROCC SLC39A5 DAP3 TMEM244 PEX14 NRL DHRS1 PHYHD1 MFGE8 NOX4 UBR2 ROM1 KLF16 RSPH1 SPEF1 PPP2R5E EPHA10 INO80C AIPL1 PIWIL1 FAM53B PCBP4 DNTTIP1 SCAMP5 FABP12 IMPDH1 INSM2 PROM1 ARRDC1 VPS29 TRPV1 ENDOV SAMD11 RTBDN CPLX4 IK WDR62 DNAH2 NTM MGAT1 MAP4K1 RNF170 HSPBAP1 OSBP2 CREG1 ZFAND6 RCVRN ZNF875 LSR ABCA4 GLE1 GSKIP ZFYVE27 OARD1 PATZ1 CYB5R2 HPX LRTOMT IGSF9 G6PD DDC SMPD2 ZNF784 SAXO5 KREMEN2 MARCHF9 DEDD GNGT1 CHMP6 AIFM1 PSD UNC119 SAG RRP8 ARHGAP39 SUV39H1 MSI1 VRK3 AK8 DCAF8 CDK5RAP1 CABP5 AP1B1 C2CD2L ELOVL4 GLOD5 CRX HTRA1 RHOT2 VOPP1 PLPP2 MYL4 RDH12 LRRIQ1 EFCAB12 CABLES1 KRI1 KCNV2 ACP5 IFT22 CNGA1 ARL4D PPP3R1 OSCP1 PADI2 PSRC1 TMEM14B REXO5
Column: 18_2026_6259_MOESM1_ESM.xlsx-REIR-11-Symbol

Genes (792): WDR31 KYAT3 FHIT GRK5 C6orf52 DLG2 WNK1 SLIT3 ESRRG TCHH SDSL XYLT1 HYDIN C6orf141 CENPF ZNF589 OTUD1 SLC52A2 FGL2 AZIN2 HLA-DMB GNB1 DENND4A MAP3K1 PRR16 SPECC1L ARHGAP42 PRR13 FBXL17 RP1L1 CLCN4 PRL HLA-DRB3 PRRC2B RPP40 ADARB1 BBS9 SPINK1 TTC3 XKR4 GPLD1 HLA-DRB4 GLT1D1 RTCA SYNGR2 KIN ASIC4 DHX29 TMEM178B SS18 SOX7 CNGB3 BLVRB CXXC4 CEBPZ CRB1 CHMP4C NDRG1 ASL MRTFA DAPP1 HSPA14 TIMELESS C21orf91 CLDN23 KRABD1 HMGN4 EMB PKHD1L1 CCDC152 SEPTIN3 RGS7 PLPP5 S100A13 TGDS SPIRE1 VPS36 PVALB FLRT2 FAM111A RBMX2 WDR75 ZGPAT KLC1 CRYL1 EEIG1 KCNB2 ZFHX2 PBX1 KCNIP2 NR2F2 CPZ PPM1H NPRL3 MRPS2 LBH MTUS2 LRRC61 ZNF395 NOP56 FBRS SAMD7 PTPN1 C13orf42 RNPEPL1 CCNF HLA-DPA1 CSF2RA PLCL2 PACRG ZNF883 PSIP1 MYO9A LCP1 RMP64 B3GALT5 LMOD1 ALDH1A1 GPR183 GUCA1B SSBP3 RPS27L ZNF594 PPFIA2 LRCH3 TRABD2A PPM1B DSCAML1 RALGPS2 ZFP14 LGALS9 FRG1 PLAC9 FBXW11 BRMS1 BRD9 SNX5 SYT1 BMPR2 FHIP1A MR1 EPCAM PNP ATL3 CDK19 NOS1AP AGBL4 KMT5B LHPP DCAF6 SCARF2 PELI2 NRXN2 FBP1 DGKG EIF4G3 CSNK2A2 ABCE1 IGSF11 GNAT2 SEC14L1 NTM RIOK2 RMDN3 PKP4 DSP TBC1D22A ADGRE5 ARHGDIA NID2 MARVELD1 AP2A2 TRIM28 TMEM53 SLC8A1 FPR1 SNCG HIPK2 PTPRM KSR2 CAVIN2 BTBD9 USP32 GSTO1 NR1I2 OSM TOR3A MTF1 HKDC1 DIABLO LPGAT1 SF3A2 N4BP3 DPYD AGAP1 CKMT2 RAB28 MIF4GD PLA2R1 DOCK9 TFRC COG1 SDHD KLHL38 ME1 ZNF470 SLC38A1 RER1 RIMBP2 PLXNA4 CDH22 NALF1 PTGDS PLXDC2 BCL2 NR3C2 KCNS3 CD247 GPR160 CHGA MPV17L2 GABRB3 MPP4 WDR74 LHFPL3 KCNIP1 CDKN1A MS4A4A CTSL SREK1 NEK5 LIMCH1 OPN1LW SUSD3 RNASE1 CLPB RCOR1 FAM135B CLSTN3 EPG5 GAS7 GNL2 KIDINS220 CNGB1 MGAT5 ABCC5 GNGT2 CABP5 HERPUD2 CFP TTLL5 LHX4 DEFB119 TAOK1 NDNF BRI3BP MAN1C1 CRTC1 KIZ HGD IMPG2 ARFGEF1 KIF3A L1CAM DRC3 CMTM7 LDLRAD4 RP1 PTHLH MATN2 RD3 PPP4R4 GRIK4 TMEM35B AGPAT2 SCD5 CPVL SFT2D1 NEGR1 RASGRF2 PDCD4 NRXN3 ZNF644 TMEM244 CPE NELFE PRRG4 PRMT3 CNPPD1 SCN1B CDK5R2 LTV1 ARAF PLBD1 RAB17 CD74 MARCHF1 ACTR3C PDE9A ANO2 PSMD6 DNER PTP4A1 SPECC1 OAS2 VOPP1 ALCAM CDKAL1 WDR11 ESR1 SIPA1 PDZD2 RBM48 CLASP2 GUCY2F THSD7B UMAD1 CEP43 CCL4 DDX56 ROM1 KCNH8 CCL18 IQSEC1 SHROOM2 ATAD3A GNB3 PLAA UBE2I ARMC9 ATXN7 UQCC1 LRFN2 GCLC GADD45A VIPR2 SCAPER PBLD SFRP2 SPIDR TMEM204 NCAM1 SYT2 CDH12 PLCD4 LARGE1 CADPS APOC1 CAMLG C17orf100 YKT6 MYL12A TMEM208 FAM107B DPYSL5 ISCU STEAP1 FXYD5 XIRP1 STRAP ADGRE3 SRRM4 DAO SPHKAP PAIP2B FAM234B FSTL5 PPP1R9A PRR15 SMYD5 ZNF385A RNF144B TP53 RASL10B MPP7 PHKG1 GARIN5A PLS1 KCNAB1 NRBP1 SOSTDC1 MRPL13 ALPK2 CMTM6 LRBA PITHD1 RIOX2 GSTM5 NFIC PPP2R2B TAF12 GRK7 SLC25A39 FRY TMOD1 KRT18 RAP1GAP2 SHTN1 NME9 MPEG1 MTCL1 MUC12 STRADA WDFY3 AKAP12 SLC13A3 IER2 ATP1B2 PLAUR VSIG4 ZNF404 MORN5 TOE1 SEZ6L2 ARMH4 SVOP CALB2 CFAP161 CD177 TWNK GRK4 CTHRC1 GSDME RALGPS1 ARR3 CAPZA1 HEG1 ADGRV1 CHRNB4 LYSMD2 SAYSD1 IRF9 GNAT1 TSLIG1 TMEM272 ATP7B CLCC1 SHANK1 ARSG PPIP5K1 FLOT1 RPIA BEX4 SBK1 LPAR6 NRG3 TNIP3 MPHOSPH10 TIPRL AFG2B DOCK4 GLB1L2 SRGN VAX2 JPH3 BRWD3 SNAP25 CCNE1 IL1RN ARID3A TNIK NSD2 NSDHL LRRC8C METTL15 TIPE3 USO1 MFHAS1 PDE6A SH3GL2 NABP1 NIPAL3 KCNH5 AGPAT5 DSG2 RGS10 CRIP1 SYPL1 TVP23A KCNK15 DCAF4L1 TBL1X CYB5R1 MTMR1 TM4SF1 TLCD2 HLA-DRB5 RAB30 ZNF540 HLA-DRB1 TNFRSF21 ATRN LGMN GRM1 GLCCI1 UBE2H ADIRF PLCL1 SMIM36 IL17RA RPUSD4 MDM4 CDHR1 FGGY SKIL EIF2B1 RAPGEF4 NR6A1 RGS1 GALNT17 BEND7 MCF2L2 ZSWIM5 TBX3 RAD50 ARHGEF4 PSMD14 PDE6H IFT52 ZNF248 TMEM107 FGF12 SSBP2 OGDH RAB3GAP2 FBXO16 KCTD16 PAPPA2 NRAS GTPBP4 PARP9 BCAS3 TTC23L PAX8 ZNRD2 WDTC1 RHOB AMPH S100A1 CPXM2 RXRG MSX2 SNAP91 RCVRN COMMD8 GJA1 HRK CD86 TRMT6 CD46 DOCK2 CLEC16A PPM1L MED27 AARSD1 PTPN13 ZMAT1 AEN PROM1 SV2B NCOA1 MGST1 NLGN4X NEFM AUTS2 ZNF497 CXCR4 PEX5L TTLL11 DZIP3 FCGR2A NOP58 SLC25A40 SCAMP3 GTF2I OTUD7A IRF7 AKT3 DRC10 ALDH2 ZNF285 CACNB2 PLEKHA5 KDM7A KLF11 CMTM3 SHISA9 C11orf24 BEGAIN TUBA1C DPF3 OPN1MW ANKRD13C GRIK1 MAP1B LSP1 RCAN3 SIGLEC8 NR2E3 PPAT ATP2B1 ASF1B ADAMTS18 RBM3 TEX9 ABCC9 TPD52 PLEKHB1 PTPRT NKAP PCDH17 TSFM IFITM2 GPR152 RAB34 TMBIM1 TPBG HLA-DRA LYAR PDE6C GRIP1 PFKFB3 CCT6A PLD6 TRIP12 SDCBP2 PDE6B LINGO2 RASSF2 ANK3 IL33 ZNF33A KCNC1 EFNB1 RPF2 TMEM273 TRAPPC9 ASPH KIAA0319 SMIM40 LRCH1 IMPG1 MCCC1 MMADHC EYS TSC22D3 DNPEP SORBS2 SBDS OLR1 CALB1 ASTN2 CEP135 SLC24A4 CLDN11 ZBTB2 PGS1 NCOA2 VPS41 GOLGA1 RNF213 HGSNAT TRAPPC13 ARHGAP44 DHH KCTD7 MYL4 IL36RN GNB5 DEPDC7 ATP11A PIK3CB ANXA1 MS4A7 CAMK1D TSPAN5 ZNF33B SLC35F1 POU2AF1 SYP ARHGAP35 AFF2 PLPP7 CBX7 MYO3B FAM174C GUCA1C GTPBP10 RPAP3 NOC2L PRAME GUCA1A SNRPB2 PXK CPLX4 APBA1 ICA1 PCSK5 CABP4 CIBAR1 PTPRF PDE4DIP ROBO2 MAGED2 GAPT ALG5 HECTD2 IFI30 EGFLAM DLG4 FBXL6 RIMKLA PRDM4 MAML2 GPR179 FAM168A AMMECR1 ANKRD18B EGF LRIG2 PKP1 SHISA6 TENM1 PRKCA STC2 SNX29 SLC24A1 OPN1SW BRIX1 CD40 DNAJC18 ARL15 SLAMF7 SEC14L5 KCNIP4 MED13L RALGAPA2 ZNF90 TUBGCP4 FRMPD2 TMEM127 EIF4A1 SLC24A2 SPR SNRPC GAPVD1 PIK3CG SLC30A9 DOCK3 ALG12 MPDZ ADAMTS3 NPAS4 NSF GNAO1 USPL1 ATXN1 BOK ASIC2 PLA2G4C LARGE2 KDM4C TECPR2 CDKL2 ZNF225 LAMC2 MAD1L1 C17orf107 ACTL6B TMTC1 SYNGR1 MYO6 CCSER1 ANKRD33B PTGR3 ZNF850 NDRG3 DLL4 FUCA1 GPC6 HJURP NTPCR MPPED2 TMEM216 NHS GDF11 ABCG1 PTCH1 EXOC4 FTO ARHGEF11 FABP12
Column: 18_2026_6259_MOESM2_ESM.xlsx-RE_-_ASO4_-_NT-Table_S18_ASO-mediated_knockdown_of_LINC03127_in_retinal_explants_-_differential_expression_analysis_Analysis_1_ASO4_-_untreated

Genes (194): FRMPD3 IL17B NPAS4 CA2 ADGRA2 CDC42EP2 SLC27A2 BATF2 GGT5 NDRG3 MMP7 SFN PRSS51 ABHD3 GALNT3 RGS2 IRX2 RFPL2 TNFSF15 SMOC1 MCHR1 PLPP5 CHRNA3 NOTCH3 ASTN1 GDA PDE6H BSPRY FAM167A TMT1B C9orf72 BRCA1 CCDC60 CLEC2L TTC39A COL9A1 DNAH17 CHRNB4 POU2AF1 CST8 FN1 ZIC1 TMEM239 AGRN ARSG CNN1 SVOP EPHA8 FAM187A FCGR2B HSPA6 BMP8B MMP1 KIRREL3 LCN2 JAM2 CRACR2B POU4F2 PARP9 DEFB119 CHRDL2 GUCA1C TM4SF1 SORBS2 PPL RASL11A ARSI UCP2 ABCC1 CLPB NTM APOL1 SCN4B PXDC1 KRT3 PDE6C TLCD2 MATK TTR AZGP1 CACNA1E B3GALT5 PKP1 HK2 RAX2 SFRP2 UBAP1L IL9R ISL2 SYT1 LRFN3 CHRM2 PITPNM3 MARCHF1 TMEM163 CALCA HSPA1A PLEKHB1 GNGT2 ADCYAP1R1 SEC14L5 OLFML2A GPAT3 LTBP2 OPN1SW ITGA6 ALPK2 HSPA1B CLSTN1 DOCK8 LOX CCK SHROOM2 FILIP1 EMC1 COL1A2 PNP IMPG2 YPEL1 SAMD7 GSTO1 GAS7 LRFN5 GPLD1 TXNRD1 OPN1LW SMAGP SACK1A CPE PDGFRB SMPX TMPRSS13 CRYBA4 MYH15 NEFL MINDY1 FBLN2 FAM151A SMIM40 PRR5L CACNA1S GRIK4 ABCG1 EFCAB11 SPATA2L C4B_2 CDKN1A PLAAT1 TMEM164 SAMD11 MAFA BMP4 SNCG PLIN2 LIF EGFLAM GLB1L3 ZNF253 ADAMTS10 CPNE4 ANKRD33B LGALS3BP AEN SYT12 NOL3 MYL4 IQSEC1 KCNB2 SPARC CABP7 KLHL4 C20orf141 CD38 NDRG1 DUSP6 ADAMTS18 MROH5 RP1L1 CEP170B PRR9 PIEZO1 LAD1 CNGB3 ANGPT2 DNAJB1 GNAT2 CD247 PIP5K1C PVALB WNK2 GUCY2F POU4F1 MYL12A VCAM1
Column: 18_2026_6259_MOESM2_ESM.xlsx-RE_-_ASO6_-_NT-Analysis_2_ASO6_-_untreated

Genes (144): HGSNAT NKD1 HAMP PEG3 NUPR1 GAPT SCD5 LTBR FPR1 DPY19L2 KCTD14 DGKI VCF1 SDF2L1 ODAM ZMAT1 GMPPA RIOX2 MFHAS1 HES1 KCNIP4 ANK3 HERPUD2 AMPH CA8 MS4A7 CTNNA2 PDE9A TLCD3A ADRM1 MDM4 NHLH1 PRKN AKAP6 PPP1R9A CCSER1 DOCK2 ATP1A2 SLC35F1 PLS3 DLG2 GALNT6 MPPED2 PXDC1 SRRM4 METTL15 RPUSD4 PPM1L FBP1 SRGAP3 USO1 S100A9 RETSAT CSF3R USP32 LPIN3 PDE10A GALNT17 TPK1 ADGRE3 THSD7B SYNJ2BP NLGN4X ZC3H6 RALGPS1 GJA1 ME1 PELI2 FKBP11 SHTN1 C7orf33 ZFPM1 LPGAT1 FIBIN SCN8A NEGR1 MGAT4A MTMR1 AKT3 GABRB3 SLC25A40 DGKB PIK3CG GAPVD1 UMAD1 SYNGR2 ADARB1 SREK1 SLA NRXN3 EEF1AKMT4-ECE2 RNASE6 MAP3K1 GPATCH2L LRIG2 ACAP2 DDX60 TLR4 LSP1 RIMBP2 PRKCE SKIL ANXA1 BCAS3 COG5 SLC7A14 MRPL13 PLXDC2 RAB30 NR3C2 AUTS2 SLC30A9 FGF12 PRTG DISC1 USPL1 ADARB2 CENPU KCNG1 CHORDC1 PARVG RGS7 PCLO TXNDC5 NANS PTPRM SNAP91 KLC1 HLA-DMB FANCI GLI3 ZNF644 MGST1 SSBP3 CADPS OLR1 MDGA2 DZIP3 RAB34 SCAMP3 NSF PPP2R2B PLEKHA4 RANBP17
Column: 18_2026_6259_MOESM2_ESM.xlsx-RE_-_ASO4_-_NTC-Analysis_3_ASO4_-_NTC

Genes (174): ARR3 CDC20 GNAT2 NTM ZIC1 CRACR2B RSAD2 FRMD6 OPN1SW ANXA1 MT1A ANKRD30BL ARHGEF15 MMP1 EEPD1 TMEM239 ADGRG2 KDR ADH4 OPN1LW TLR4 IL12A CIMIP5 EID2B MYL4 G6PC2 GUCA1C MAP4K2 SKAP1 STXBP6 PRTG ARAP2 SFRP2 URI1 AGTR1 C4B_2 REEP6 PPARG LACC1 MOB3B SFN KCNB2 MYCT1 SLC39A14 BZW1 SEC14L5 SERPINF1 RSPH1 MATK CACNB4 PLCG2 LRRN1 IL33 SPINK4 PDE6H COL9A3 FILIP1 STEAP1 CNGA3 SLC34A2 ST6GAL1 NPAS2 PDZK1IP1 LDLRAD4 SPDYE9 THBS4 HSFX2 OLFML2A ITGB3 GLIPR1 SOX17 SAPCD2 EPHA5 RCVRN TNFRSF21 PLAAT1 TTR LPAR1 ADGRL4 PCOLCE2 CDH5 CCDC60 TPBGL SLC39A5 CHIT1 CDC42EP2 PEX14 SLC27A2 CUBN KIAA1755 EDNRB STON1 GAMT CLPB PDE6C LRFN5 CORO1C MROH9 IL1R1 MMP8 MUC1 PLPP5 HSF4 MMP3 NRL ERG MT1H SLC39A2 CNGB3 ABCC9 AIPL1 NETO2 GJA1 NBEAL2 IL18R1 ABCG1 CTHRC1 TCIM PRLHR CFAP161 ANKRD33B PAX5 KCNJ8 RBP7 CFD GNB3 COX4I2 CPE PKDCC OR6B3 ELL2 LIF ACKR3 CD247 CPLX4 BCL6B NMT1 CALCRL CITED1 ALPK2 WNT2 ARHGAP15 RHEBL1 CABCOCO1 PITPNM3 PTH2 TEAD4 AHRR SLC24A1 TNFSF15 NPM3 ADTRP GNAT1 TLX2 CXCL5 CERS6 ATP6V0E2 MCTP1 SVOPL PCDHGC5 LMCD1 LRRC32 GTF2IRD2 PKP1 EFCAB11 BARD1 PECR TBC1D3H ABO CHRNA3 EPHA4 GNGT2 MAP4K4 PAX2
Column: 18_2026_6259_MOESM2_ESM.xlsx-RE_-_ASO6_-_NTC-Analysis_4_ASO6_-_NTC

Genes (29): SNX15 WNT4 RASL10B ZFHX2 TATDN3 VPS51 PDGFA SLC30A2 PRR15 NR2E3 CDC20 AMOT ICA1 GMPPA HRH3 SUSD3 ARMC6 HECTD2 DENND1B PLEKHB1 RANBP17 LBHD1 HKDC1 IRF9 BAHD1 DNAH17 TRIB3 MANF GALNT8
Column: 18_2026_6259_MOESM2_ESM.xlsx-RE_-_NTC_-_NT-Analysis_5_NTC_-_untreated

Genes (86): TARS2 TRAPPC9 FOXD4L1 ELMO3 BAIAP2L2 IL21R MUC13 ZNF616 PLK1 FAM241A DOK3 CHRNA10 AK2 NBEAL2 CMC1 TEX29 DMD HGFAC KCNH3 COPG2 CWC27 FOXD4 KCTD13 SCN11A SFN TIGD1 DENND3 C5AR1 SMAP2 AMPH SLFNL1 KRT16 BTNL3 SEPTIN14 KIF4A TYW1 BTD CUL1 TRRAP PLN GEMIN4 SLC25A18 MGMT IL18BP SSR1 VPS13B MSR1 ATF6 MSANTD1 CDC123 KDM6B ZNF121 ZKSCAN2 SPPL2B GRB10 TIGD5 TIMM23 FOXD4L6 ASTN2 C8G GIPC3 FGGY AEN FARS2 MSS51 HSF5 AGTPBP1 CIB2 GCNA SELENOK TRMT11 IQCN CYB5D2 NFASC NEUROG1 CACNA2D4 FERMT3 SLC39A6 RNF24 PIAS1 TRAFD1 SLC22A14 ITIH3 KCNJ14 CYP3A4 ADPRHL1
Column: 18_2026_6259_MOESM3_ESM.xlsx-RO_-_NTC_-_NT-Analysis_5_NTC_-_untreated

Genes (56): NPAS4 CNGB3 AEN MARCHF1 GUCY2F KCNB2 GNGT2 IMPG2 MYL12A GSTO1 SYT1 RP1L1 SMIM40 ADAMTS18 B3GALT5 NDRG3 PVALB TM4SF1 PNP NTM ALPK2 PLEKHB1 SEC14L5 CHRNB4 CPE SORBS2 IQSEC1 PARP9 SVOP OPN1SW OPN1LW PDE6H SFRP2 TLCD2 CLPB GUCA1C ANKRD33B EGFLAM NDRG1 GAS7 PLPP5 ARSG PDE6C SNCG SHROOM2 SAMD7 GNAT2 PKP1 GRIK4 POU2AF1 MYL4 CDKN1A ABCG1 GPLD1 CD247 DEFB119
Column: 18_2026_6259_MOESM7_ESM.xlsx-RE_-_KDvsNT-Overlapping_DEGs_between_ASO4_and_ASO6_compared_to_untreated_retinal_explants

Genes (31): GRIK4 GUCA1C CLPB MARCHF1 KCNB2 PDE6H NTM SAMD7 IMPG2 SHROOM2 MYL4 POU2AF1 EGFLAM CNGB3 IQSEC1 PNP GNGT2 PARP9 GNAT2 ALPK2 SYT1 SEC14L5 OPN1LW CPE RP1L1 GPLD1 PDE6C PLEKHB1 NDRG3 OPN1SW ANKRD33B
Column: 18_2026_6259_MOESM7_ESM.xlsx-RE-RO_KDvsNT-Overlapping_DEGs_between_retinal_explants_and_retinal_explant_upon_LINC03127_knockdown_ASO4_and_ASO6_compared_to_the_untreated_condtion

Genes (218): PRPF3 PDE6G WHRN CNNM4 CDH23 PDE6A PANK2 PPT1 AHR RPGR CCT2 CEP78 ZNF408 PNPLA6 SDCCAG8 TRNT1 INPP5E SEMA4A IMPDH1 SLC4A7 CRB1 GUCA1B LRAT C1QTNF5 IFT140 NPHP3 CSPP1 OFD1 BBIP1 WDR19 TULP1 MKKS RDH12 ARL3 GUCA1A PROM1 KCNV2 RDH5 CFAP418 IDH3B TRIM32 TTC8 NRL KLHL7 RAB28 NDP GRM6 RP1L1 RP2 RBP4 CIB2 EYS SNRNP200 ARSG CNGB3 RHO GNB3 MYO7A DTHD1 BBS7 ZNF513 CDH3 AIPL1 PRPF31 DYNC2H1 PROS1 SLC24A1 IFT172 ATF6 CNGA1 SLC7A14 ZNF423 ITM2B RP9 RAX2 CYP4V2 LCA5 DYNC2I2 LRIT3 NMNAT1 PRDM13 GPR179 PRCD FAM161A ARL6 PITPNM3 RP1 IMPG2 BBS4 TMEM216 GNPTG CEP290 RGS9BP CACNA1F TUB ALMS1 PCYT1A RD3 CNGB1 NEK2 NPHP1 PRPF4 CHM PCDH15 CLRN1 NR2E3 IFT27 ROM1 TTLL5 TOPORS RBP3 TTPA EMC1 ESPN CEP19 FLVCR1 SAMD11 EFEMP1 CABP4 HGSNAT RDH10 PDE6H KIAA1549 OTX2 ENSA RCBTB1 USH1C MVK POC5 RGR RPGRIP1L MAK MKS1 MAPKAPK3 CEP250 BBS2 POMGNT1 RDH11 CC2D2A BBS12 AGBL5 PDE6C LZTFL1 SPP2 CEP164 CERKL KCNJ13 POC1B GNAT1 GRK1 NEUROD1 NRSN1 LAMA1 HARS1 CFAP410 EXOSC2 ASRGL1 CNGA3 CLN3 PLA2G5 IFT81 GDF6 ELOVL4 PRPF8 BBS1 DHX38 BEST1 ADAM9 PCARE ARL2BP USH1G CACNA2D4 ADIPOR1 IQCB1 BBS5 ADGRV1 RPE65 ARHGEF18 RPGRIP1 RGS9 IFT38 RS1 MERTK KIF3B PRPF6 ACBD5 CLCC1 TRPM1 CWC27 INVS IMPG1 GNAT2 RLBP1 ADGRA3 HK1 NYX PRPH2 SPATA7 PDE6B NPHP4 ABHD12 REEP6 CRX BBS10 CDHR1 ABCA4 USH2A GUCY2D DRAM2 KIZ AHI1 TIMP3 BBS9 UNC119 MFSD8 SAG WDPCP CTNNA1
Column: 18_2026_6259_MOESM8_ESM.xlsx-TS2-Table_S2_List_of_the_analysed_IRD_genes

Genes (189): PLA2G5 TRNT1 IMPDH1 TMEM216 CLN3 PROS1 GNAT1 CABP4 TOPORS BBS12 RP2 POC1B SLC24A1 LRIT3 MFSD8 CRB1 TRIM32 NRL EYS ATF6 SLC7A14 CRX EXOSC2 SPATA7 RS1 NEUROD1 CHM USH2A ADGRV1 KIAA1549 CDH3 RAB28 DRAM2 GRM6 ARL2BP PCARE HARS1 WHRN CCT2 PPT1 RLBP1 BBS4 IFT38 RPGRIP1L CACNA1F ABCA4 PDE6H LRAT DYNC2H1 BBS5 IQCB1 BEST1 CTNNA1 PDE6G INVS IFT27 C1QTNF5 SLC4A7 KLHL7 ARSG INPP5E CNGB1 HGSNAT IDH3B KCNV2 TUB CDH23 EMC1 USH1C GDF6 RP1L1 RCBTB1 ADAM9 BBS9 PRPF4 DHX38 NPHP4 ALMS1 ARL6 POC5 TTLL5 SDCCAG8 GNB3 NR2E3 NPHP3 PRPH2 OTX2 NRSN1 ITM2B CNGA1 GUCY2D CC2D2A SAG CEP290 ZNF408 AGBL5 NDP MAK IMPG2 KIF3B CLRN1 OFD1 CSPP1 MKS1 NEK2 REEP6 ARL3 CACNA2D4 NMNAT1 KIZ RDH5 CLCC1 KCNJ13 NYX NPHP1 BBS10 PCDH15 RGS9BP ARHGEF18 EFEMP1 ADGRA3 PDE6A RAX2 AIPL1 RPGRIP1 PRPF31 GRK1 TULP1 WDPCP DTHD1 LAMA1 RPE65 PANK2 USH1G TIMP3 ABHD12 RGS9 SEMA4A FLVCR1 PRPF8 MAPKAPK3 CWC27 IFT81 BBS7 CYP4V2 BBS1 ACBD5 CNGB3 RP1 HK1 BBS2 UNC119 DYNC2I2 MVK CEP78 PDE6B TTPA MKKS IMPG1 CFAP418 CNGA3 RPGR PRCD TRPM1 GNAT2 POMGNT1 WDR19 PRPF6 LCA5 ZNF423 MYO7A CEP250 PRDM13 PROM1 AHR CEP164 GPR179 SPP2 FAM161A RDH10 ADIPOR1 MERTK LZTFL1 RBP3 BBIP1 RHO CIB2 AHI1 CFAP410
Column: 18_2026_6259_MOESM8_ESM.xlsx-TS3-Unnamed_4

Genes (401): JUNB ETS1 TCF12 HOXB6 HOXD11 POU1F1 LIN54 NKX6-3 BNC2 FOXP3 ZNF189 PLAGL2 NKX2-3 MSC RAX2 GCM1 POU3F4 LHX5 VAX1 TEAD2 LBX1 SREBF2 TFAP2C ZNF652 MXI1 SOX9 KLF2 NKX6-2 ZBTB26 BATF3 ZNF680 HIC2 OTX2 ZBTB7A MAFF ELF2 XBP1 GSC2 GSX2 ESRRA FOXL1 TGIF2LY BSX DMRTA1 TBX5 TBX15 OTX1 OLIG1 NOTO BARHL1 SOX13 OSR2 TCF21 DPRX NR4A1 DMRT3 SMAD3 SP2 FOS ZNF214 RAX MEIS3 CLOCK FOXD1 RELB KLF1 FOXA3 FOXG1 NHLH1 TBX1 ZKSCAN1 ZNF416 SP1 KLF7 ZNF816 HOXA9 HOXD8 ZNF341 CDX4 ZKSCAN5 NFIC JUN EMX1 RORB LHX2 GATA4 ZNF257 NFATC4 MSANTD3 HOXD9 BACH1 NR6A1 ASCL1 MGA FERD3L PITX2 NKX6-1 HOXB13 NRL HOXC8 RUNX2 NEUROD1 VAX2 SP5 ESR2 HOXB9 ZNF740 IRF6 VENTX HOXB8 TBX2 PBX2 FOXP2 GFI1 ZNF85 MEF2C DMRTA2 TCF7L1 KLF16 BARHL2 TFAP2A REL GATA1 HOXB4 OLIG3 SOX18 ZBTB7B SNAI1 MAZ FOSL1 NKX2-8 CREB1 NR4A2 BATF TEAD1 NKX2-2 NR2F1 HESX1 MYB TCF3 SOX15 MYF6 TEF DUXA CEBPG PAX4 MAX HOXA5 TF MEOX1 HES6 POU6F1 NKX2-5 ZNF274 ISL2 ZNF449 E2F2 DRGX PDX1 DLX6 HOXD3 ZNF75D RUNX3 ELK3 KLF10 MNT ZNF281 ZEB1 JUND UNCX ZNF384 NR2C1 RHOXF1 POU6F2 CUX1 POU3F1 NFIA ELK1 SNAI2 KLF14 DLX1 CDX2 SMAD5 ZNF692 HOXC12 CEBPA NKX2-4 POU5F1B HMBOX1 KLF6 CDX1 ZNF549 SOX8 BARX1 HOXC9 TFAP2B SOX10 ETV6 SP3 GCM2 PAX3 ZNF324 MIXL1 VSX1 STAT3 NFATC3 SCRT2 THAP1 TWIST1 TFAP4 POU2F2 PHOX2B FOXC2 ALX3 ARGFX HOXC4 NFIX RORA CEBPD TCF7L2 ZNF148 ATF2 ZIM3 PITX1 FOXA1 OLIG2 BHLHE22 HOXA7 BCL6 KLF12 LMX1A JDP2 IKZF1 ZNF417 NEUROG1 SP8 BHLHA15 RFX7 KLF4 HOXC10 POU3F3 ELK4 ZBTB7C MYOD1 FIGLA ATF3 FOXB1 LBX2 PRDM9 SMAD2 ATF7 SPIC ZBTB12 ZNF263 GLIS2 SRF E2F6 HOXB7 POU3F2 ZFP57 ZIC5 FOXA2 SRY EVX1 PITX3 EN2 RORC NFYB ETV7 DMRTC2 HEY2 TCFL5 ETV3 HOXB3 KLF17 FLI1 TEAD3 HAND2 ZNF317 TBR1 PROP1 SOX2 SNAI3 HLF EOMES ONECUT2 ESX1 KLF5 NFIL3 BARX2 TCF7 SATB1 MEIS1 FOXK2 FEV FOXF2 FOXO4 IRF5 EBF1 GMEB2 MEF2A FOXO6 THRB ETV4 FOXC1 FOXD3 STAT1 MEIS2 NR5A1 FOXI1 ZBTB32 MSX1 ZNF667 FOXH1 KLF11 PRRX2 MYOG EVX2 VSX2 PRDM1 ATOH7 NR2F2 KLF3 EN1 FOSL2 GSC TFEB TFAP2E MEOX2 GATA6 ZNF354C SHOX GBX1 MYF5 LHX9 HNF1A MNX1 POU2F1 TLX2 FOXP1 HOXA10 FOXD2 GSX1 LHX6 GATA5 ZNF707 HOXB2 VEZF1 DUX4 HOXA4 YY2 POU5F1 HOXA1 SOX4 HOXB5 ATF4 NFYC SP9 TRPS1 NR1I3 TBX3 TBX4 MZF1 GBX2 E2F4 OSR1 NR2C2 GATA2 ZBED2 ZBTB6 HOXA2 EBF3 SP4 SREBF1 TBX21 HOXD12 MSX2 FOXK1 NEUROG2 BHLHE23 HOXD4 ETS2 TBP EMX2 ZBTB18 PHOX2A RBPJ NFYA TEAD4 POU2F3 LMX1B ESRRB ISX PATZ1 ERF ETV5 FOXE1 SCRT1 HOXA6 PRRX1 HOXD10
Column: 18_2026_6259_MOESM8_ESM.xlsx-TS17-Table_S17_Overview_of_predicted_transcription_factor_TF_binding_sites_within_the_lncRNA_and_ABCA4_promoter_regions

Paper: PMC13627516
